Paper: PMC9107247
Gene lists read by software from the paper's tables and supplementary files (Rummagene). Names were converted to human gene symbols, whatever the organism studied; row order is not kept.

Column: 12876_2022_Article_2325.nxml--Genetic_factors
Caption: Table **2**  Characteristics of individual participantsPancreatitis (age of diagnosis)–BRCA2SPINK1ATMPOLQBRCA1
Genes (5): POLQ, ATM, BRCA2, BRCA1, SPINK1
